Paper: PMC12837101 (part 6 of 7)
Gene lists read by software from the paper's tables and supplementary files (Rummagene). Names were converted to human gene symbols, whatever the organism studied; row order is not kept.

Column: 13287_2025_4843_MOESM6_ESM.xlsx-c16-Genes
Genes (1412): AASDHPPT ABAT ABI2 ABLIM1 ABRACL ACAA2 ACAT2 ACOT13 ACSL3 ACTN4 ACYP1 ADD3 ADI1 ADISSP ADRM1 AFDN AGPAT4 AGTRAP AHCTF1 AHCY AKAP12 AKAP9 AKR1A1 AKR1B1 AKT3 ALPL ANKRD12 ANLN ANP32E ANXA11 AP1M2 AP1S2 AP2M1 AP2S1 APAF1 APBB2 APEX1 APLP2 APOC1 APOE APOLD1 APRT ARF3 ARFGAP3 ARHGAP11A ARHGAP19 ARHGAP21 ARHGAP33 ARHGAP5 ARHGEF39 ARID1A ARID2 ARID3A ARID4A ARID4B ARL5B ARL6IP1 ARL6IP4 ARL6IP6 ARLN ARMC1 ARPC1A ARPC2 ARPC3 ARPC4 ARPP19 ARX ASH1L ASNS ASPM ASRGL1 ASXL1 ATAD2 ATAD5 ATF2 ATF7IP ATIC ATL2 ATN1 ATP1A1 ATP1A2 ATP5F1A ATP5F1D ATP5MC1 ATP5MC3 ATP5PF ATP5PO ATP6V0B ATP6V0D1 ATP6V0E1 ATP6V1F ATP6V1G1 ATRX AURKA AURKAIP1 AURKB BAX BAZ1A BBLN BCAM BCAP31 BCL7A BEX1 BEX2 BFAR BID BIRC5 BNIP3 BNIP3L BOC BORA BPTF BRCA1 BRCA2 BRD8 BRWD1 BST2 BTBD3 BTF3 BTG1 BTG3 BUB1 BUB1B BUB3 BZW2 C12orf75 C14orf119 C18orf54 C1QBP C1orf21 C21orf58 C2orf69 C5orf24 CADM1 CALCOCO2 CALD1 CALM1 CALM2 CALM3 CALR CAMK2N1 CAND1 CANX CAP1 CAPN1 CAPNS1 CAPRIN1 CAPZB CARHSP1 CASK CAST CBL CBX1 CBX3 CBX5 CCAR1 CCDC112 CCDC14 CCDC167 CCDC18 CCDC77 CCDC82 CCDC85B CCDC88A CCN1 CCNA1 CCNA2 CCNB1 CCNB2 CCND1 CCND2 CCNF CCNG2 CCNH CCP110 CCSAP CCT2 CCT3 CCT6A CCT7 CCT8 CD151 CD24 CD47 CD63 CD9 CD99 CDC123 CDC20 CDC25B CDC25C CDC27 CDCA2 CDCA3 CDCA4 CDCA5 CDCA7 CDCA8 CDH1 CDH2 CDK1 CDK16 CDK19 CDK4 CDK5RAP2 CDK6 CDKN1B CDKN1C CDKN2D CDKN3 CDO1 CDON CDT1 CDYL CELSR2 CENPA CENPC CENPE CENPF CENPH CENPK CENPL CENPU CENPV CENPW CENPX CEP112 CEP135 CEP152 CEP170 CEP192 CEP20 CEP295 CEP350 CEP43 CEP44 CEP55 CEP57 CEP57L1 CEP70 CEP78 CEP89 CEP97 CFL1 CFL2 CGGBP1 CHCHD1 CHCHD10 CHD9 CIBAR1 CIP2A CIT CKAP2 CKAP2L CKAP5 CKB CKS1B CKS2 CLDN6 CLDN7 CLPTM1L CLPX CLTA CMC2 CNDP2 CNIH4 CNN2 CNPY2 CNPY3 CNTFR CNTLN CNTNAP2 CNTRL COA4 COL11A1 COL18A1 COL4A5 COL4A6 COL9A3 COPE COTL1 COX14 COX17 COX4I1 COX5A COX5B COX7C COX8A COXFA4 CPAP CRABP1 CRABP2 CRACR2B CRB2 CREB5 CRTAP CSTB CTCF CTDSPL2 CTNNBIP1 CTNND2 CTSC CTSD CTSV CTTN CUL3 CUTA CWF19L2 CXADR CYB5A CYBA CYP1B1 CYTH2 DAAM1 DACH1 DAPL1 DBF4 DBI DCAF13 DCAF16 DCAF7 DCK DCLRE1C DCP2 DCTN3 DCTPP1 DCUN1D5 DCXR DDAH1 DDB2 DDOST DDT DDX18 DDX21 DDX39A DDX6 DEK DENND5A DEPDC1 DEPDC1B DFFA DHCR24 DHCR7 DHX40 DIAPH3 DICER1 DIP2A DLGAP5 DLK1 DLL1 DMKN DNAJA1 DNMT3B DNPEP DPPA4 DPYSL2 DPYSL3 DPYSL5 DR1 DSEL DSP DSTN DTYMK DUT DYNC1I2 DYNLT2B DYRK1A DZIP3 ECHS1 ECI2 ECT2 EEF1A1 EEF1AKMT2 EEF1B2 EEF1E1 EEF2 EFHD2 EFNA5 EFNB1 EFNB2 EGFL7 EGR1 EI24 EIF2S3 EIF3A EIF3B EIF3D EIF3G EIF3I EIF3K EIF3M EIF4A1 EIF4B EIF4E EIF4EBP1 EIF4G1 EIF5A EIF6 EMC10 EMC6 EMC9 EMG1 EMX2 ENAH ENO1 ENSA EPCAM EPHA4 ERBIN ERH ERP29 ESCO2 ETF1 EXOSC6 EXOSC8 EZH2 F2R FAAP20 FABP7 FAM107B FAM133B FAM171B FAM174C FAM204A FAM32A FANCD2 FANCI FASN FBN2 FBXO11 FBXO2 FBXO5 FEN1 FERMT2 FEZF2 FIBP FILIP1 FKBP1A FKBP4 FKBP8 FNBP1L FNBP4 FOS FOXG1 FOXH1 FOXM1 FRAT2 FRMD4B FRYL FSD1L FTH1 FTL FUBP1 FXR1 FXYD5 FZD2 FZD3 FZD5 G2E3 G3BP2 G6PC3 GADD45GIP1 GAPDH GAS2L3 GCHFR GCSH GGCT GINS2 GJA1 GKAP1 GLCCI1 GLI3 GLRX3 GMPR2 GNL3 GPATCH4 GPBP1 GPC1 GPSM2 GRN GRTP1 GSTP1 GSTZ1 GTF2I GTSE1 GYG1 H1-10 H1-2 H1-3 H1-4 H1-5 H2AC20 H2AX H2AZ1 H2AZ2 H4C3 HAGH HAUS6 HCFC1R1 HDGF HDIP1 HES1 HES4 HES5 HINT2 HIPK2 HJURP HM13 HMG20B HMGA1 HMGA2 HMGB1 HMGB2 HMGB3 HMGCR HMGCS1 HMGN2 HMGN5 HMGXB4 HMMR HMX1 HNRNPA0 HNRNPA2B1 HNRNPF HNRNPH1 HNRNPH3 HNRNPLL HNRNPR HNRNPUL1 HNRNPUL2 HOMER2 HOOK2 HP1BP3 HSD17B10 HSP90AA1 HSP90AB1 HSP90B1 HSPA13 HSPA4 HSPA4L HSPA8 HSPA9 HSPD1 HSPE1 ID1 ID4 IDI1 IER5 IFITM2 IFITM3 IFRD2 IFT57 IFT74 IFT81 IFT88 IGF2BP1 IGF2BP2 IGFBP2 IGFBP5 IGSF9 IKBIP IMMP1L IMP3 IMPA2 IMPDH2 INCENP INTU IPO5 IRF2BP2 ISCA2 ISOC2 ITGB3BP ITGB5 ITGB8 ITM2B ITM2C ITPA JADE1 JPT1 JUN KANTR KAT6A KAT6B KATNA1 KATNAL1 KATNBL1 KBTBD2 KCTD9 KDELR1 KDM3A KDM3B KDM5B KHDRBS1 KIAA0586 KIF11 KIF14 KIF15 KIF18A KIF18B KIF1B KIF20A KIF20B KIF22 KIF23 KIF2A KIF2C KIF4A KIF5B KIFC1 KLF6 KMT2A KMT2E KMT5A KMT5B KNL1 KNOP1 KNSTRN KPNA2 KPNA4 KRT18 KRT19 KRT8 L1TD1 LAGE3 LAMB1 LAMP1 LAMP2 LAMTOR1 LAMTOR4 LAPTM4A LAPTM4B LBR LCORL LDHA LDHB LDLR LGR4 LHX2 LIN28A LITAF LIX1 LIX1L LMAN1 LMNB1 LMNB2 LPCAT1 LRP2 LSM5 LSM8 LSR LUC7L2 LY6E LYPLA2 MAB21L1 MACROH2A1 MAD2L1 MAD2L2 MAL2 MAN2A1 MAP1B MAP6 MAPRE1 MARCKS MAT2B MAZ MBNL1 MCM3 MCM4 MCM5 MCM6 MDC1 MDH2 MDK MDM2 MDN1 MEAF6 MED13 MED25 MED30 MELK MEX3A MFGE8 MGME1 MGST1 MIB1 MID1 MIS18BP1 MKI67 MKLN1 MLEC MLLT3 MMS22L MN1 MND1 MORF4L2 MPDZ MPHOSPH8 MPHOSPH9 MPPED2 MRPL11 MRPL12 MRPL14 MRPL15 MRPL17 MRPL20 MRPL28 MRPL34 MRPL37 MRPS12 MRPS15 MRPS16 MRPS2 MRPS23 MRPS26 MRPS34 MRPS7 MRTO4 MSI1 MSI2 MSL1 MT-ATP6 MT-CO1 MT-CO2 MT-CO3 MT-CYB MT-ND1 MT-ND2 MT-ND3 MT-ND4 MT-ND5 MTCH1 MTDH MTF2 MTHFD2 MXD3 MXI1 MYBL2 MYEF2 MYH9 MYL12A MYL12B MYL6 MYL9 MZT1 MZT2B N4BP2 NAA10 NAA38 NACA NANS NAV1 NAV3 NBDY NBPF1 NCAM1 NCAPD2 NCAPD3 NCAPG NCAPG2 NCAPH NCBP2AS2 NDC80 NDE1 NDUFAB1 NDUFAF3 NDUFAF8 NDUFB10 NDUFB2 NDUFB8 NDUFB9 NDUFS3 NDUFS5 NDUFS6 NECTIN2 NECTIN3 NEDD1 NEDD8 NEK2 NEMP1 NES NFYB NHLRC2 NHP2 NHSL1 NIFK NIN NIPBL NKTR NLGN1 NLN NME1 NME3 NME4 NOB1 NOLC1 NOP10 NOP56 NOPCHAP1 NOTCH1 NOTCH2 NPAS3 NPM1 NPM3 NQO2 NR2F2 NR2F6 NR6A1 NSD2 NSD3 NT5C3A NT5DC1 NTHL1 NUCKS1 NUCLEOLIN NUDCD2 NUF2 NUMA1 NUP37 NUP50 NUP58 NUP98 NUSAP1 NUTF2 OAZ1 OAZ2 OCIAD2 ODC1 ODF2 OIP5 ORC6 OSER1 OSTC OXSR1 P4HA1 P4HB PA2G4 PABPC1 PAICS PAIP2 PAK2 PALLD PAM PANK3 PAPOLA PARK7 PARPBP PAWR PAXBP1 PBK PBX3 PCBD1 PCDH7 PCDH9 PCF11 PCLAF PCM1 PCNT PCNX4 PDCD2 PDCD4 PDCD6 PDHB PDIA3 PDLIM1 PDPN PDS5A PDS5B PEBP1 PEG10 PEPD PERP PFN1 PFN2 PGAM1 PGK1 PHACTR2 PHACTR4 PHB1 PHB2 PHC2 PHF19 PHF6 PHGDH PHIP PHPT1 PHTF2 PIAS1 PIBF1 PIF1 PIK3R3 PIM3 PIMREG PJA2 PKDCC PKIB PKN2 PLAAT3 PLD3 PLEKHA5 PLEKHJ1 PLGRKT PLIN3 PLK1 PLTP PMAIP1 PMEL PNISR PNRC1 PNRC2 PODXL POLR1D POLR1F POLR2E POLR2F POLR2H POLR2I POLR2L POLR3D POLR3G POLR3K POMP POP7 POU3F3 POU5F1 PPIA PPIB PPP1CA PPP1R14B PPP1R35 PPP2R5C PPP2R5D PPP2R5E PPP4R2 PQBP1 PRC1 PRDM16 PRDX1 PRDX4 PRDX5 PRDX6 PRELID1 PRMT1 PRP4K PRR11 PRRT2 PRSS23 PSD3 PSMA2 PSMA3 PSMA5 PSMA7 PSMB1 PSMB2 PSMB3 PSMB4 PSMB5 PSMB6 PSMB7 PSMC4 PSMC5 PSMD10 PSMD2 PSMD4 PSMD7 PSMG1 PSMG3 PSRC1 PTBP2 PTGES2 PTGR3 PTMA PTMS PTOV1 PTP4A1 PTPRA PTPRD PTPRZ1 PTTG1 PUF60 PUM2 PXDN PYCR1 QKI QPRT QSER1 RAB11FIP1 RAB11FIP2 RAB13 RAB31 RAB34 RAB3B RAB8B RABAC1 RACGAP1 RACK1 RAD21 RAD51AP1 RANBP1 RANGAP1 RANGRF RARRES2 RARS1 RASGRP1 RASSF8 RAX RB1CC1 RBFOX2 RBM12B RBM26 RBMS1 RBMX RBP1 RBPJ RBPMS RBPMS2 RCOR1 RCOR2 REEP5 RESF1 REV3L REXO2 RFC2 RFX3 RHEB RHNO1 RND2 RND3 RNF130 RNF169 RNF26 RNF38 RNF5 RPL10 RPL10A RPL11 RPL12 RPL13 RPL14 RPL15 RPL18 RPL18A RPL19 RPL22L1 RPL24 RPL26 RPL28 RPL29 RPL3 RPL4 RPL5 RPL6 RPL7A RPL8 RPLP0 RPLP1 RPN2 RPS10 RPS12 RPS14 RPS18 RPS19BP1 RPS2 RPS27A RPS27L RPS3 RPS3A RPS4X RPS4Y1 RPS5 RPS6 RPS7 RPS9 RPSA RRBP1 RRP15 RSBN1 RSF1 RSL1D1 RSRC2 RTKN2 RTRAF RUMY4 S100A10 S100A11 S100A13 S100A6 SACK1D SACS SALL4 SAP30 SAPCD2 SBNO1 SCAF11 SCG5 SCLT1 SCML1 SCOC SDK2 SEC11A SEC11C SEC22C SEC61B SELENOH SELENOK SELENOP SELENOW SEMA3A SEMA5A SEMA6A SEPHS1 SERF2 SERP1 SERPINF1 SERPINH1 SESTD1 SET SETBP1 SETD2 SF1 SFPQ SFRP2 SGCE SGO1 SGO2 SH3BGRL3 SHC1 SHCBP1 SHMT2 SHROOM3 SIVA1 SIX3 SIX6 SKA2 SKA3 SKIL SLBP SLC16A1 SLC1A5 SLC25A3 SLC25A39 SLC25A4 SLC25A5 SLC25A6 SLC2A3 SLC36A4 SLC39A1 SLC39A6 SLC3A2 SLC44A1 SLC4A8 SLC75A1 SLC7A8 SLIRP SLIT2 SMARCA1 SMARCD2 SMC1A SMC2 SMC3 SMC4 SMC5 SMCHD1 SMIM14 SNAPC1 SNAPC3 SNCA SNRNP48 SNRPA1 SNRPB SNRPD3 SNRPN SNU13 SNX13 SON SORT1 SOX1 SOX11 SOX2 SOX3 SOX5 SOX6 SOX9 SPA17 SPAG16 SPAG5 SPAG9 SPC24 SPC25 SPDL1 SPEN SPINT1 SPINT2 SPOCK1 SQLE SRGAP2 SRGAP2B SRGAP2C SRGAP3 SRM SRP14 SRPK2 SRSF10 SRSF2 SRSF4 SS18L2 SSBP1 SSR3 SSR4 SSU72 STAG2 STARD4 STK39 STMN1 STOML2 STOX2 SUB1 SUGP2 SUMO1 SUN2 SUPT4H1 SURF4 SUZ12 SYNE2 SYT11 TAB2 TACC3 TAF9 TAGLN TALDO1 TAOK1 TARS1 TAX1BP1 TBL1XR1 TCEAL8 TCERG1 TCF4 TEAD1 TENT4A TERF1 TET1 TGFBR1 THAP12 THOC6 THY1 THYN1 TIMCC TIMM13 TIMP1 TIPE1 TIPRL TKT TLE5 TM7SF2 TMED3 TMEM106C TMEM107 TMEM131 TMEM141 TMEM147 TMEM14B TMEM205 TMEM223 TMEM47 TMEM60 TMPO TMSB15A TMSB4X TNFRSF12A TNNT1 TNPO1 TNRC18 TNRC6C TOMM22 TOMM40 TOP1 TOP2A TOP2B TOX3 TP53BP2 TPBG TPM1 TPM2 TPM3 TPR TPRKB TPT1 TPX2 TRA2B TRAF4 TRAP1 TRAPPC2L TRAPPC6A TRIM2 TRIM24 TRIM59 TRIM71 TRIOBP TRIP6 TRMT112 TROAP TRPM3 TSPAN18 TSPAN5 TSR1 TSTD1 TTC28 TTC3 TTK TTYH1 TUBA1A TUBA1B TUBA1C TUBB2B TUBB4B TUFM TUT4 TXN TXNDC17 TXNIP TYMS UACA UBALD2 UBC UBE2C UBE2M UBE2N UBE2S UBE2T UBXN2A UCHL1 UCHL3 UCP2 UGP2 UHRF2 UNG UQCR11 UQCRH USO1 USP1 USP13 USP3 USP33 USP44 USP47 VANGL2 VASP VAT1 VBP1 VCAN VCL VCP VDAC3 VEGFA VEZF1 VIM VPS25 VPS35 VRK1 WASF1 WDR1 WDR48 WDR54 WDR74 WEE1 WNK3 WSB1 XBP1 XPO1 XRCC2 XRCC6 XYLT1 YAF2 YARS1 YBX3 YEATS4 YPEL1 YTHDF2 YWHAB ZBTB10 ZBTB18 ZBTB20 ZC3H6 ZC3H7A ZCRB1 ZEB1 ZFAND5 ZFHX3 ZFHX4 ZFP36L1 ZFP36L2 ZMAT3 ZMIZ1 ZMYM1 ZNF24 ZNF292 ZNF397 ZNF428 ZNF43 ZNF451 ZNF462 ZNF521 ZNF581 ZNF593 ZNF608 ZNF618 ZNF638 ZNF644 ZNF704 ZNF714 ZRANB1 ZSWIM6 ZWINT

Column: 13287_2025_4843_MOESM8_ESM.xlsx-Corneal_lineages-gene_short_name
Genes (88): ADAMTS6 ADCY6 ADGRL3 ANKRD12 ARGLU1 ARHGEF17 ARID1B ARRDC3 ATP10D ATP2B4 BAZ2B BBX BNIP3L BOC BTG1 C5orf24 CD46 CDH2 CHD9 CIRBP CKAP4 CNTFR COL11A1 COL4A2 CREBRF CUX1 CXXC4 DACH1 DDX17 DNAJC1 EFEMP1 ENTPD4 EPM2AIP1 FKBP9 FNDC3A FOXP1 GOLGA8B GSTM3 HIPK2 IL6ST ITPRIPL2 KMT2C KMT2E LHX2 LNPEP LSAMP LUC7L3 MBNL2 MEST MLLT6 N4BP2L2 NF1 NR2F1 NRIP1 OAF OXR1 P4HA1 PALLD PNISR PNRC1 RCN1 RCN2 SDK2 SENP7 SESN3 SLITRK5 SORBS2 SRGAP3 SRSF5 SSBP2 TBC1D9 TCF25 TET2 TMTC2 TNRC18 TNRC6B TRPS1 TSPAN18 TTC14 TTC3 VIM VPS13C WSB1 ZDHHC21 ZFP36L1 ZNF292 ZNF467 ZNF91

Column: 13287_2025_4843_MOESM8_ESM.xlsx-Corneal_lineages-gene_short_name_1
Genes (61): AKAP9 ANKRD36C ARHGAP5 ASAP2 ASH1L ASXL1 ATRX BAZ1A BOD1L1 BPTF CAMSAP2 CHD4 DICER1 ERBIN FARP1 FAT1 GOLGA4 GOLGB1 HGSNAT HOOK3 IGDCC3 IGF1R IGF2BP2 KMT2A MAP3K2 MBNL1 MED13L MEGF9 MID1 MPDZ MTR NFAT5 NSD3 ODC1 PAK2 PDCD4 PJA2 PKN2 PRTG RALGPS2 RB1CC1 RBM25 RBM39 REV3L SCAF11 SETD5 SLC25A36 SLK SON SYNE1 TBL1XR1 TEAD1 TMEM123 TMF1 TNRC6C UFL1 USP47 UTRN XRN1 ZFYVE16 ZMYND11

Column: 13287_2025_4843_MOESM8_ESM.xlsx-Corneal_lineages-gene_short_name_2
Genes (54): ACVR2B ANKRD11 BTG3 CANX CBX3 CDKN1A DNAJA1 FADS1 FRMD4B H1-10 HNRNPDL HNRNPR HNRNPU HP1BP3 JMJD1C KIF5B KTN1 MACF1 MACROH2A1 MAT2A MRPL42 MT-ATP6 MT-CO2 MT-CO3 MT-CYB MT-ND1 MT-ND2 MT-ND3 MT-ND4L MT-ND5 MT-ND6 MTDH NONO PAIP2 PNN PPIG PRRC2C RBPJ RDX SEC63 SF3B1 SLC39A10 SNRNP200 SORT1 SRRM2 SRSF11 SRSF4 SUGP2 TET1 TMSB15A TPR TRA2B ZNF207 ZNF704

Column: 13287_2025_4843_MOESM8_ESM.xlsx-Corneal_lineages-gene_short_name_3
Genes (104): AAK1 ACVR2A ADAM9 AFF4 AMOTL1 ARFGAP3 ARL6IP5 ARMCX3 ATP1B1 ATXN1 BMPR2 BTG2 CADM1 CAMK2D CAPN2 CCDC186 CCDC92 CCND2 CCNG2 CD99 CELSR1 CHD3 CLIP1 COMMD3 CREB3L2 CTNND1 CTSB DAAM1 DDX24 DDX5 DST EEA1 EMP3 FAM89A FMR1 FNDC3B GOLGA2 GUCY1A1 IDS IER5L IKZF2 ITGAV ITPRID2 JAK1 JUND KDM6B KIDINS220 KLHL24 LEPROT LOXL1 LPP LRATD1 MAGED1 MARCKS MAST4 MEX3A MINDY2 MORC4 MYO6 NCAM1 NICOL1 NPEPPS NREP PCDHGB6 PLD3 PON2 PRDM2 PRRC2B PTGFRN PTPRF RHOBTB3 RNF19A RNF217 RTN3 SCD5 SCUBE3 SEC31A SEC62 SERINC1 SERTAD2 SPARC SPOPL SPTAN1 SVIL TANC2 TCAF1 TCF4 TERF2IP TMEM263 TSC22D2 TSPAN13 TXNIP UBE2J1 UBL3 UBXN4 UFM1 UGCG WWTR1 YAF2 ZBTB38 ZBTB4 ZEB1 ZKSCAN1 ZNF83

Column: 13287_2025_4843_MOESM8_ESM.xlsx-Corneal_lineages-gene_short_name_4
Genes (264): AASS ACAP1 ACOT7 ADCY2 ADM AEN AHCY AIF1L AKAP1 ALG3 ALPL ANOS1 ANXA11 AP1M2 APOBEC3C APOC1 ARG2 ARPC1B AUP1 B3GNT7 BAX BCKDK BCL2L12 BCR BFAR CAD CARM1 CBR1 CCDC85B CCL26 CD320 CEBPZOS CFAP95 CHGA CIB2 CLDN10 CNMD COMTD1 CORO2A CRIP3 CRIPTO CTBP2 CTSC CYB5A CYP2S1 DAZAP1 DDX54 DHCR24 DHCR7 DMKN DNMT3B DPAGT1 DPPA4 DUSP5 DUSP6 EBP ECSIT EDNRB EEF1AKMT4 EGFL7 ELOVL5 ENHO ENPP1 EPHA1 EPHX1 EPHX3 ERBB2 ERG28 ETV4 FAM124A FAM222B FASN FGFR1 FGFR4 FKBP11 FKBP1B FLT1 FOXD3 FOXH1 FOXN3 FOXO1 FRAT2 FSD1 FXYD5 FZD7 GAL GCAT GEMIN7 GFPT2 GMDS GPC4 GPR160 GPR176 GRAMD1A GRM4 GRTP1 GYPC HAGHL HAPLN3 HDAC3 HK1 HLA-A HMGA1 HTATIP2 ICAM3 IGFBP4 IGSF21 IGSF8 INTS13 IQGAP2 ISCA1 ITGB5 ITPK1 JARID2 KARS1 KAT7 KCNQ2 KRT18 KRTCAP3 KXD1 L1TD1 LARGE2 LCK LDB2 LIN28A LONP1 LPCAT1 LRRC61 LRRC8A LSR LYN MCRIP2 MDN1 MFHAS1 MGST1 MIB2 MID1IP1 MRPL37 MRPS2 MTFP1 MTHFD1 MTHFD1L MTHFD2 MUC3A MVD MYBBP1A MYC N4BP3 NANS NCLN NFE2L3 NHERF1 NLE1 NLGN4X NOC2L NPW NQO2 NR6A1 NTS NUDT22 OAZ2 ORAI1 PAK1 PCDH1 PES1 PFKP PGAM1 PHC1 PHLDA1 PIH1D1 PIM2 PIPOX PITPNC1 PKN1 PLA2G4C PLPP2 PNKP PODXL POLR2H POLR3G POU3F1 POU5F1 POU5F1B PSMG3 PYCARD QSOX1 RAB17 RAB20 RAC3 RARRES2 RASGRP2 RASL11B RBPMS RBPMS2 RHOT2 RND2 RNF126 ROR1 RPL39L RRAS2 RUSC1 SALL2 SC5D SCGB3A2 SEPHS1 SEPHS2 SFRP1 SHMT2 SIGIRR SLC16A1 SLC1A5 SLC27A5 SLC29A1 SLC2A6 SLC33A2 SLC38A5 SLC39A1 SLC39A14 SLC6A6 SLC6A8 SLC7A3 SMARCD2 SMPDL3B SNRPN SOCS1 SPATC1L SPRY4 SYNE4 TCF15 TCN2 TEAD4 TENT5B TERF1 TESMIN THY1 TIMP4 TLCD1 TMC6 TMEM92 TMUB1 TPST2 TRABD TRAF4 TRAP1 TRIAP1 TRIM71 TRNP1 TTC39C TUBA4A TWF2 TYRO3 UCKL1 USP28 USP44 VASP VRTN VSIG10 VSNL1 WDR45B YBX3 ZFP42 ZNF511 ZSCAN10 ZSCAN2

Column: 13287_2025_4843_MOESM8_ESM.xlsx-Corneal_lineages-gene_short_name_5
Genes (239): ACSM3 ACTA2 ACTG2 ACTN4 ADAMTSL4 AHNAK ALCAM AMOT AMOTL2 ANKRD1 ANKS1A ANXA1 ANXA2 ANXA3 AOPEP ARAP2 ARHGAP29 ARHGDIB ARID5B ARRDC4 B4GALT1 BAMBI BCAM BMP4 C5orf46 CALD1 CAST CAV1 CAV2 CCDC3 CCDC80 CCN1 CCN2 CDC42EP3 CDC42EP5 CDH10 CDKN2A CDKN2B CEBPD CEMIP CERCAM CLDN4 CLDN9 CLIC3 CLIC5 COBLL1 COL12A1 COL17A1 COL1A1 COL1A2 COL3A1 COL5A1 COL5A2 COL8A1 CPXM2 CRABP2 CSRP1 CXCL14 CYP24A1 DAPP1 DKK2 DSC2 DSC3 DSP EDN1 EFNA1 ELF1 ELF3 ELF5 ELMOD1 ENDOD1 EPAS1 ERP27 FAM114A1 FILIP1L FLNB FLNC FN1 FOSL2 FREM2 FRMD6 FSTL1 FZD6 GABRP GADD45B GATA3 GBP2 GDNF GJB6 GLIPR1 GPR87 GPRC5A GRHL2 GSN HAND1 HES2 HLA-E HOPX HSBP1L1 HTRA1 IFI16 IGFBP3 IGFBP7 IGSF3 IL1R1 INHBA IRF6 ITGA6 ITGB4 ITGB6 ITIH5 IVNS1ABP JAG2 JUP KCNJ2 KCNMA1 KLF5 KLF6 KRT17 KRT5 KRTAP2-3 LAMA5 LAMB1 LAMC1 LAMC2 LAYN LGALS3 LHFPL6 LIMA1 LMNA LMO7 LPCAT2 LUM MACC1 MET METRNL MMP14 MPZL2 MSRB3 MTUS2 MUC16 MXRA5 MYH14 MYL7 MYO5B MYOF NAALADL2 NABP1 NAV2 NDRG1 NECTIN4 NEDD4 NPNT ODAPH OPTN P2RY6 PDCD1LG2 PDE4D PDGFC PERP PHLDB2 PLA2R1 PLAU PLK2 PLP2 PLSCR5 PLXNA2 PPFIBP1 PPIC PRRG4 PRSS12 PTGS2 PTH1R PTK7 RAB32 RAB9A RCAN1 RHOC RHOV RTP4 RUNX1 SACK1B SAMD4A SAT1 SDC2 SEMA3D SERPINB2 SFN SGMS2 SH3YL1 SLC1A6 SLC27A6 SLC35F2 SLCO2A1 SLFN5 SLITRK6 SLN SMARCA2 SMIM5 SPRR1B SPRR3 SSC5D ST3GAL5 STARD10 STON2 SULF2 TACC1 TACSTD2 TAGLN TAGLN2 TCIM TES TFAP2A TGFBI THBS1 THRB TINCR TLN2 TMEM117 TMEM40 TMEM54 TMPRSS3 TNC TNFRSF19 TNFSF15 TP63 TPD52L1 TPM1 TRIM29 TRIM55 VGLL1 VGLL3 VIT VMP1 VTCN1 WNT10A WNT4 WNT6 XAGE2

Column: 13287_2025_4843_MOESM8_ESM.xlsx-Corneal_lineages-gene_short_name_6
Genes (375): ABCF1 ACP1 ACTB ACTG1 AGPAT5 AHSA1 ALDH9A1 ALYREF ANAPC11 ANAPC15 ANXA5 ARIH2 ARL6IP4 ARPC2 ARPC3 ATP5F1A ATP5F1C ATP5IF1 ATP5MC3 ATP5MF ATP5PB ATP5PD ATP5PO ATP6V0E1 ATP6V1D ATXN10 BANF1 BEX3 BLOC1S1 BOD1 BRIX1 BRK1 BUD31 BZW2 C19orf53 CACYBP CALM1 CCDC124 CCNE1 CCT2 CCT5 CCT6A CDC26 CDC34 CDC6 CDK2AP1 CDK4 CDT1 CEBPZ CENPX CFAP298 CFL1 CHCHD1 CHEK2 CHTOP CIB1 CISD2 CLIC1 CLTA CMSS1 COA1 COMMD4 COMMD7 COPE COPRS COPS3 COPS6 COX4I1 COX5B COX6A1 CPSF3 CSE1L CSNK1G2 CTPS1 DAXX DCTN2 DCXR DDX39A DESI2 DGCR6L DGUOK DHPS DNAJB6 DNAJC19 DNAJC7 DNAJC8 DPY30 DRAP1 DSCC1 DSTN DUT ECHS1 ECI1 ECI2 EDF1 EIF4E ELOC EMC4 FEN1 FIBP FIS1 FKBP3 FTH1 G3BP2 GART GGCT GHITM GLO1 GLRX5 GLTP GPN3 GSPT1 GSTP1 GTF3A GTF3C6 GTPBP4 HAUS1 HDDC2 HDGFL2 HIKESHI HMGN1 HNRNPF HNRNPM HSP90AA1 HSPA4 HSPE1 IARS1 IFT25 ILF2 IMMT IPO5 ISCA2 JADE1 JPT1 JTB KLHL7 LAMTOR2 LAMTOR4 LAS1L LRR1 LSM3 LSM4 LSM6 LSM7 LYPLA1 MAGOH MAGOHB MAPRE1 MARCKSL1 MCM3 MCM5 MCRIP1 MDH1 METTL21A METTL26 METTL5 MGST3 MICOS10 MIIP MPC2 MPLKIP MRPL21 MRPL22 MRPL41 MRPL43 MRPL51 MRPL52 MRPL55 MRPL57 MRPS21 MRPS6 MSH2 MSN MYBL2 MYG1 MYL12A MYL12B MYL6 NAA50 NAE1 NDUFA10 NDUFA13 NDUFA8 NDUFAB1 NDUFB10 NDUFB6 NDUFB7 NDUFB8 NDUFC2 NDUFS5 NDUFS6 NDUFS7 NDUFS8 NEDD8 NELFE NOL11 NOL7 NOP10 NOP58 NOPCHAP1 NSMCE4A NT5C3B NUDC NUDT1 NUDT15 NUTF2 OAZ1 OTUB1 PA2G4 PAFAH1B3 PARK7 PARP1 PCBP1 PCMT1 PDAP1 PDCD6 PEBP1 PFDN2 PFDN4 PFDN6 PGP PHF20 PIN1 PITHD1 POLR2F POLR2G POLR2I POMP PPAT PPIA PPID PPIF PPIL1 PPM1G PPP4C PRDX3 PRDX5 PRIM2 PRPF31 PSAT1 PSMA1 PSMA4 PSMA7 PSMB1 PSMB7 PSMC1 PSMC2 PSMC3 PSMC6 PSMD8 PSME1 PSME2 PTBP1 PTGES3 PTMA RAB11A RAB5IF RABL6 RAC1 RALY RAN RANBP1 RBM17 RCC1 RFC2 RGS5 RHOA RIDA RMI2 RNASEH2C RNF181 RNF5 RNPS1 RPA3 RPL36AL RPL7L1 RRAGA RRP1B RSL24D1 RTRAF RUVBL1 RUVBL2 SAC3D1 SAE1 SAP18 SCAND1 SDHC SEC61B SELENOH SEM1 SERBP1 SERF2 SET SF3A3 SF3B5 SF3B6 SH3BGRL3 SIVA1 SLC25A11 SLC25A4 SLIRP SLTM SNF8 SNRNP25 SNRNP40 SNRNP70 SNRPB SNRPD1 SNRPF SOD1 SRI SRSF2 SRSF7 SSB SSNA1 SSRP1 STARD7 STIP1 STRAP STUB1 SUB1 SUGT1 SUMO1 SUPT4H1 TAF10 TBCB TCEAL8 TEDC2 THOC7 TIMM10 TIMM17B TLE5 TMEM14B TMEM160 TMEM167A TMEM203 TMEM97 TMSB4X TRAPPC1 TRAPPC4 TRIR TRMT112 TUBA1C TUBB TUBB6 TUBG1 TXN TXNL1 TXNL4A UBB UBE2D2 UBE2D3 UBE2I UBE2L3 UBE2V2 UNG UQCRC2 UQCRFS1 VDAC1 VDAC3 VPS29 WDR43 XRCC5 XRCC6 XRN2 YBX1 YTHDF2 YWHAB YWHAH YWHAQ ZC3H15 ZCCHC17 ZNF22 ZNHIT1 ZNHIT3

Column: 13287_2025_4843_MOESM8_ESM.xlsx-Corneal_lineages-gene_short_name_7
Genes (181): ABCE1 ACSL3 ALDH7A1 ALG8 ANP32A ARPC5 ATP5MK ATP5PF ATP6V1F BAG1 BBLN BMS1 BRD4 BRD7 BTF3L4 BZW1 C11orf58 C1orf122 CAMTA1 CDC25A CDCA4 CDCA5 CDCA7 CENPH CENPM CENPU CHAF1A CHEK1 CIAO2B CLSPN CLTC CNBP CNOT7 COPS9 COX20 COX6B1 COX7A2 COX7B COX8A COXFA4 CSDE1 CTNNAL1 CXXC5 DDX46 DHFR DHX33 DHX9 DNMT1 DNPH1 DTL DYNLL1 DYNLT1 E2F1 EIF1AX EIF3A EIF4G1 EIF5 ENY2 EPRS1 ERH EXOSC8 FANCD2 FUS G3BP1 GINS2 GINS4 GJC1 GMNN GMPS GNB2 GNG5 GPX4 GTF2A2 GUK1 GULP1 H2AZ1 H3-3A HAT1 HDAC2 HELLS HMGB1 HNRNPA0 HNRNPA2B1 HNRNPA3 HNRNPAB HNRNPC HNRNPD HNRNPK HSBP1 HSPH1 ILF3 IPO7 KHDRBS1 KNOP1 KPNB1 LAMTOR5 LARP1 LARS1 MAZ MCM10 MCM2 MCM4 MCM6 MCM7 MIS18A MORF4L1 MORF4L2 MRFAP1 MYH10 NAP1L4 NASP NBDY NDUFA11 NDUFA12 NDUFA6 NDUFAF8 NDUFB11 NDUFB2 NDUFB4 NUCLEOLIN PCLAF PCNA PCNP PDCD5 POLR2A POLR2J POLR2L PRDX2 PRPF40A PSIP1 PTP4A2 RAP1B RBM3 RBX1 RFC4 RPA1 RRM2 RWDD1 SEC61G SF3A1 SF3B2 SFPQ SKP1 SLC20A1 SMARCA4 SMARCC1 SNRPB2 SNRPE SNRPG SNX3 SRP14 SRP72 SRP9 SRPK1 SRSF3 SRSF9 STMN1 SUMO2 SUMO3 SUPT16H SYNCRIP TBCA TCEA1 TFRC THRAP3 TIMM8B TK1 TMEM230 TPM4 UBA2 UQCR10 UQCR11 USP7 VBP1 VRK1 WASF2 YEATS4 YWHAE YY1 ZNF706 ZWINT

Column: 13287_2025_4843_MOESM8_ESM.xlsx-Corneal_lineages-gene_short_name_8
Genes (405): AAMP AARS1 ABRACL ACAA2 ACAT2 ACBD6 ACLY ADH5 ADI1 ADISSP ADRM1 ADSL AIMP2 AKIRIN1 AKR1A1 AKR1B1 AMD1 AP2M1 AP2S1 APEH APEX1 APRT ARF3 ARL2 ARPC1A ARPC4 ARPC5L ASNS ATAD3A ATF4 ATG101 ATIC ATP5F1B ATP5MC1 AURKAIP1 BABAM1 BOLA3 BOP1 BUD23 C14orf119 C19orf25 C1QBP CAP1 CAPZB CARHSP1 CARS1 CCDC86 CCNC CCT3 CCT4 CCT7 CCT8 CDC123 CDC37 CHCHD3 CIAPIN1 CISD1 CLPP CLPTM1L CMAS CNDP2 COA4 COA6 COX5A CSNK2B CSRP2 CYC1 CYCS DBI DCAF13 DCTPP1 DCUN1D5 DDX21 DKC1 DNAJC2 DPM2 DPP3 DUSP23 EBNA1BP2 EEF1E1 EI24 EIF2S1 EIF2S2 EIF3B EIF3I EIF4A1 EIF4A3 EIF4E2 EIF4EBP1 EIF5A EIF6 ELOF1 ELP5 EMC6 EMC8 EMD EMG1 ENOPH1 ENSA ERI3 ETF1 EXOSC1 EXOSC3 EXOSC5 EXOSC7 FAAP20 FABP5 FAM174C FARSA FASTKD4 FDFT1 FDPS FKBP1A FKBP4 FLAD1 GADD45GIP1 GCSH GDI2 GET3 GFUS GLA GLRX3 GNL3 GNPNAT1 GOT2 GPATCH4 GPS1 GRPEL1 GRSF1 GRWD1 GSTO1 HAX1 HESX1 HMBS HPRT1 HSD17B10 HSD17B4 HSPA8 HSPA9 HSPD1 ICMT IDH1 IDH3B IFRD2 IMP3 IMP4 IMPA2 INTS11 ISOC2 ITPA KLHDC3 LAGE3 LAMTOR1 LIMD2 LRRC47 LRRC59 LSM10 LSM12 LYAR LYPLA2 MAD2L2 MAF1 MALSU1 MCRS1 MDH2 MEA1 MIX23 MLF2 MMADHC MOB4 MPDU1 MRPL11 MRPL12 MRPL13 MRPL14 MRPL15 MRPL16 MRPL17 MRPL18 MRPL20 MRPL27 MRPL3 MRPL32 MRPL34 MRPL36 MRPL4 MRPL44 MRPL47 MRPL50 MRPL54 MRPL58 MRPS12 MRPS15 MRPS16 MRPS18B MRPS23 MRPS26 MRPS30 MRPS34 MRPS35 MRPS7 MRPS9 MRTO4 MTCH1 MTCH2 MTX1 NAA10 NABP2 NARS1 NAXE NCBP2AS2 NDUFA9 NDUFAF2 NDUFAF4 NDUFS3 NDUFV1 NDUFV2 NHP2 NIFK NIP7 NLN NME1 NME4 NOLC1 NOP16 NOP56 NOSIP NPM3 NRBP1 NT5DC2 NTHL1 NTMT1 NUDT5 PABPC4 PAICS PAK1IP1 PARL PBDC1 PDCD10 PDCD2 PDHA1 PDHB PELP1 PEPD PFAS PFN1 PGD PHB1 PHF5A PHGDH PKIB PLEKHJ1 PMF1 PMPCA PNO1 PNP POLD2 POLDIP2 POLR1F POLR1G POLR2C POLR2E POLR3K POP5 POP7 PPA1 PPAN PPIH PPP1CA PPP1R14B PRDX1 PRELID1 PRMT1 PRMT5 PRPS1 PRR13 PSMA2 PSMA3 PSMA5 PSMB2 PSMB3 PSMB4 PSMB5 PSMB6 PSMC4 PSMC5 PSMD1 PSMD11 PSMD13 PSMD14 PSMD2 PSMD3 PSMD4 PSMD6 PSMD7 PSMG1 PSMG2 PSPH PTGES2 PUSL1 PWP1 PYCR1 PYCR2 RAB34 RALA RARS1 RBM8A REX1BD REXO2 RNASEH1 RPL22L1 RPP30 RPS19BP1 RPUSD3 RRP36 RRP9 RRS1 RTCB SAAL1 SAMM50 SCO1 SDF2L1 SELENOW SERP1 SF3B4 SINHCAF SLC25A39 SLX9 SMCO4 SMS SNRPA SNRPA1 SNRPC SNRPD3 SNU13 SRM SS18L2 SSBP1 SSU72 STOML2 SUCLA2 SURF2 TAF9 TALDO1 TARS1 TCOF1 TCP1 TGIF1 THAP11 THOC6 THYN1 TIMCC TIMM13 TIMM22 TIMM44 TIMM50 TIMM8A TIMMDC1 TM2D2 TMEM126B TMEM141 TMEM177 TMEM183A TMEM223 TMX2 TOMM22 TOMM40 TP53 TPM3 TRAPPC2L TRIM28 TRMT1 TSFM TSR1 TUFM TUSC2 TXNDC17 UBE2F UBE2M UBE2N UCHL3 UFD1 UQCC3 UQCRC1 UROD UTP18 UTP4 VARS1 VCP VPS25 WARS1 WDR1 WDR18 WDR46 WDR74 WDR77 XTBD1 YARS1 YARS2 ZDHHC12 ZFAND6 ZNF593 ZNF787 ZNRD2 ZPR1

Column: 13287_2025_4843_MOESM8_ESM.xlsx-Corneal_lineages-gene_short_name_9
Genes (102): ACKR3 ADAMTS18 ADAMTS9 AKAP12 ALDH1A1 ALDH1A3 ATP1A2 CALCOCO1 CCND1 CDH11 CDH6 CDK6 CDON CEMIP2 CLDN1 CLU COL2A1 COL4A1 COLEC12 CPE CRABP1 CRIM1 DAPL1 DKK1 DKK3 EFNA5 EGFR EGR1 EPB41L3 ERICH5 FBN1 FBN2 FGF3 FGF9 FIGN FLRT2 FLRT3 FOS FOSB GAS1 GASK1B GJA1 GYG1 HMX1 ID1 ID2 ID3 JAG1 JUN KIAA1217 LGR4 LGR5 LMAN1 LPGAT1 LYPD6B MAB21L1 MAGI3 MAML2 MEIS1 MRC2 MSI2 MXRA7 NID1 NKAIN4 PAX6 PCDH7 PCDH9 PDGFRA PDGFRB PIK3R1 PKDCC PLEKHG1 PMEL PRELP PRLR PRSS23 PXDN RDH10 S100A6 SCARB2 SELENOP SEMA3A SEMA3E SEMA5A SFRP2 SIX3 SMAD9 SMOC1 SPOCK1 SUCO SYT1 TENM2 TGFB2 TIMP3 TLE4 TMEM98 TRPM3 WNT5A ZEB2 ZFP36L2 ZHX1 ZNF503

Column: 13287_2025_4843_MOESM8_ESM.xlsx-Corneal_lineages-gene_short_name_10
Genes (228): ALKBH5 ALKBH7 ANKRD10 APP ARF1 ARF4 ATP5MC2 ATP6AP2 ATP6V1G1 ATRAID BRI3 BTF3 CALR CAMLG CCDC47 CCNB1IP1 CCNG1 CD151 CD276 CD63 CD81 CDC42 CHID1 CLNS1A CMTM6 COMMD6 COTL1 COX7C CPNE1 CSTB DAD1 DTD1 EBPL EEF1A1 EEF1B2 EEF1D EEF2 EIF1 EIF1B EIF3E EIF3F EIF3H EIF3L EIF3M EIF4B ELOVL6 EMC10 ETV1 EVA1B FADS2 FAU FGFBP3 FKBP2 FTL GANAB GLG1 GNAI2 GNAS GPM6B HACD3 HADHA HIGD2A HINT1 HM13 HMGCR HMGCS1 HMGN3 HNRNPA1 HNRNPA1L3 HSD17B12 HSPA5 HSPB1 IDI1 IQGAP1 KDELR1 KDELR2 LAPTM4A LDLR LTA4H LYRM4 MANF MAP2K2 MESD MRPS33 MSMO1 MYDGF MYL6B MZT2A NACA NDUFB5 NECTIN2 NENF NES NOP53 NPC2 NSA2 OCIAD1 OLA1 OSTC OXA1L PABPC1 PCBD1 PDIA3 PDIA4 PDIA6 PDXK PGLS PGRMC1 PMPCB PPIB PRDX6 PUF60 RAB2A RACK1 RNF7 RPL10 RPL10A RPL11 RPL12 RPL13 RPL14 RPL15 RPL17 RPL18 RPL18A RPL19 RPL23 RPL23A RPL24 RPL26 RPL27 RPL28 RPL29 RPL3 RPL30 RPL31 RPL32 RPL34 RPL35A RPL36 RPL36A RPL37 RPL37A RPL38 RPL39 RPL4 RPL41 RPL5 RPL6 RPL7 RPL7A RPL8 RPL9 RPLP0 RPLP1 RPLP2 RPN1 RPS10 RPS11 RPS12 RPS13 RPS14 RPS15 RPS15A RPS16 RPS17 RPS18 RPS2 RPS20 RPS21 RPS23 RPS26 RPS27 RPS27A RPS28 RPS29 RPS3 RPS3A RPS4X RPS4Y1 RPS5 RPS6 RPS7 RPS8 RPS9 RPSA RTN4 S100A13 SCD SEC11A SEC11C SELENOF SLC25A3 SLC38A1 SLC38A2 SMIM20 SNRPD2 SOX2 SPCS1 SPCS2 SPTBN1 SQLE SSR2 SSR4 ST13 TIMP1 TMA7 TMBIM6 TMED9 TMEM14C TMEM165 TMEM50A TMEM59 TMSB10 TOMM20 TOMM7 TPM2 TPT1 TXN2 UBA52 UBXN1 UFC1 UQCRB XBP1 YIPF3 ZBTB44 ZIC2 ZMYND8

Column: 13287_2025_4843_MOESM8_ESM.xlsx-Corneal_lineages-gene_short_name_11
Genes (59): ANP32B APLP2 ARL3 ASAH1 ATOX1 ATP2B1 ATP5F1E ATP5MG ATP5MJ B2M C12orf57 CALM2 CALU CCNI CD164 CNN3 COL6A1 COX6C COX7A2L CST3 DBN1 DHX36 DYNC1H1 EID1 EIF4A2 EIF4G2 ELOB GABARAPL2 GALNT2 H3-3B HDLBP HSP90B1 ITGB1 ITM2B KRT10 LRP1 LRPAP1 MAGED2 MDK MIF MZT2B NDUFA5 OST4 PCBP2 PFDN5 PFN2 PHPT1 PPDPF PPP1R12A PRXL2A PSAP SARAF SLC25A37 TMED10 UBC UBE2E3 UBL5 WDR83OS YWHAZ

Column: 13287_2025_4843_MOESM8_ESM.xlsx-Corneal_lineages-gene_short_name_12
Genes (37): ANK3 BASP1 BEX1 BEX2 CACNA1A CRMP1 DDR1 DPYSL2 DPYSL3 EMP2 ENO2 FEZ1 GFRA1 GRIA2 HES6 HEY1 KDM5B KIF1A KIF5C LHX5 MAP1A NEFL NEFM NRXN1 ONECUT1 PAPPA PCSK1N PODXL2 RBP1 RCOR2 SCG2 SCG3 SEZ6L2 SOX4 TLCD3B TUBA1A TUBB2B

Column: 13287_2025_4843_MOESM8_ESM.xlsx-Corneal_lineages-gene_short_name_13
Genes (107): ACTN1 ADD2 AIG1 AK4 ALDOC ARLN ATP1A1 BNIP3 CAPG CAPN1 CD24 CD9 CDH1 CDH3 CHPF CLDN3 CLDN6 CLDN7 COL18A1 CTSV DARS1 DDIT4 DSG2 EGLN1 ENO1 EPCAM EPS8L2 ERBB3 ESPN ESRP1 EZR FAM162A FBLN1 FBXO2 FLNA GABRB3 GNG4 GPI GRN HCFC1R1 HEBP1 HEBP2 HILPDA HOOK2 IER3 IGFBP2 INSIG2 KRT19 KRT8 LINGO1 LRP8 LY6E MAL2 MYH9 NMB NME3 P3H2 PAWR PDLIM1 PDZD4 PFKFB4 PGK1 PKM PLCXD1 PLOD2 PMAIP1 PRSS8 PTPRG QPRT RAB25 RAB3B RBM47 RRBP1 S100A10 S100A11 S100A16 SERINC5 SLC16A3 SLC2A1 SLC2A3 SLC3A2 SLC7A5 SLC7A8 SPAG4 SPATS2L SPINT1 SPINT2 STC1 STC2 TCEAL2 TMED3 TNFRSF12A TNIP1 TPI1 TSTD1 TTC9 TUBB2A UNC119 UNC13A UPP1 VAMP8 VASH2 VAT1 VCL VKORC1 WDR54 WFDC2

Column: 13287_2025_4843_MOESM8_ESM.xlsx-Corneal_lineages-gene_short_name_14
Genes (155): ACOT13 AGPAT2 AGTRAP AK2 AP1S2 APOE ATP1B3 ATP5F1D ATP6V0B BCAP31 BSG CDCA7L CHCHD10 CNIH4 CNN2 CNPY2 CNPY3 COL6A2 COL9A3 CPVL CRACR2B CTDNEP1 CTSD CUTA CXADR CYBA DDOST DDT DIAPH2 DNPEP ECH1 EIF2AK4 EIF3D EIF3G EIF3K EIF4H EPN1 ERP29 FBL FKBP8 FLVCR1 FSCN1 G6PC3 GAPDH GCHFR GID8 GLDC GMPR2 H2AJ HACL2 HSP90AB1 IER2 IFITM2 IFITM3 IMPDH2 ITM2C JAGN1 KCMF1 LAMP1 LAPTM4B LCMT1 LDHB LGALS3BP LITAF LMAN2 LRRFIP1 LSM2 LTAP1 MBOAT7 METAP1 MLEC MPST MRPL10 MRPL28 MRPL45 MRPS27 MTA3 MYL9 NAMPT NARF NDUFB9 NDUFS2 NET1 NEU1 NOA1 NOB1 NPM1 NPTN NR2F6 NT5C NTPCR OBSL1 OCIAD2 P4HB PDLIM2 PDPN PHB2 PIGT PLTP POLR1D POR PPP1CC PPP2R1A PPT1 PQBP1 PRDX4 RAB13 RABAC1 RDH11 REEP5 RER1 RFLNB RNF167 RPN2 RSL1D1 S100A4 SAV1 SEMA6A SERPINH1 SFT2D1 SHC1 SIGMAR1 SLC25A1 SLC25A5 SLC25A6 SLC5A6 SLC75A1 SND1 SNX5 SPAG7 SSR3 STK25 SURF1 SURF4 SYPL1 TCF7L1 TECR TKT TMED2 TMEM132B TMEM147 TMEM161A TMEM205 TMEM208 TMX1 TRAPPC6A TRIP6 TSPAN4 TXNDC12 UCHL1 UQCRH USO1 VDAC2 VPS51 YIF1A

Column: 13287_2025_4843_MOESM8_ESM.xlsx-Corneal_lineages-gene_short_name_15
Genes (56): ADGRG1 ARL4C ASXL3 BACH2 CDKN1C CKB COL4A5 CREB5 DLK1 DLX5 DLX6 EFNB2 EPHA4 FAM171B FUT8 GLI3 GLIS3 GPC3 HES4 ID4 IFI44L ITGA2 KIFAP3 LEF1 LIMCH1 LIX1 LMO4 MACIR MEIS2 MSX1 MTUS1 NAV3 NFIB NR2F2 PAG1 PLAGL1 PTPRZ1 RFTN2 RND3 SEMA3C SH3RF1 SHTN1 SLIT2 SOX11 SOX21 SOX5 SOX6 SOX9 SULF1 SYNE2 VCAN WLS ZBTB20 ZFHX3 ZFHX4 ZIC1

Column: 13287_2025_4843_MOESM8_ESM.xlsx-Corneal_lineages-gene_short_name_16
Genes (53): ANKZF1 APELA CACNG8 CERS4 COXFA4L2 CUZD1 DCPH1 GBX2 GLB1L3 GRID2 GUCA1A HDHD5 HLA-C IFITM1 IGF2BP3 IRX1 IRX2 ITM2A LDHA LRIG1 MAP7 MFGE8 NANOG NMRK2 NMU NODAL NPTX1 OLFML3 OLIG3 PDGFA PGM1 PLAAT3 PRAC1 PRAC2 RIMKLA RIPPLY3 RPP25 SALL4 SCNN1A SLC50A1 SORL1 SYT6 TBX1 TNNT1 UGP2 USP9X UTF1 VENTX VIPR2 ZNF296 ZNF322 ZNF581 ZNF770

Column: 13287_2025_4843_MOESM8_ESM.xlsx-Corneal_lineages-gene_short_name_17
Genes (9): CEP290 DNAH5 FSIP2 NKTR ODF2L POGLUT3 TUT4 ZNF518A ZNF638

Column: 13287_2025_4843_MOESM8_ESM.xlsx-Corneal_lineages-gene_short_name_18
Genes (113): ANLN ANP32E ARHGAP11A ARL6IP1 ASPM AURKA AURKB BIRC5 BUB1 BUB1B BUB3 CALM3 CCNA2 CCNB1 CCNB2 CCNF CDC20 CDCA2 CDCA3 CDCA8 CDK1 CDKN3 CENPA CENPE CENPF CENPK CENPN CENPV CENPW CKAP2L CKAP5 CKS1B CKS2 DEK DEPDC1 DLGAP5 DTYMK ECT2 EMC9 FBXO5 FOXM1 GTSE1 H2AX H2AZ2 HDGF HJURP HMG20B HMGB2 HMGB3 HMGN2 HMGN5 HMMR KIF11 KIF14 KIF20A KIF20B KIF22 KIF23 KIF2C KIF4A KIFC1 KNSTRN KPNA2 LMNB1 LMNB2 LSM5 MAD2L1 MIS18BP1 MKI67 MND1 MZT1 NCAPD2 NCAPG NDC80 NUCKS1 NUDCD2 NUF2 NUP37 NUSAP1 ORC6 PIF1 PIMREG PLIN3 PLK1 POC1A PPP1R35 PRKDC PSRC1 PTTG1 RACGAP1 RBMX RHEB RNF26 RRM1 SACK1D SGO1 SGO2 SKA2 SKA3 SMC3 SMC4 SPC25 SRSF10 TACC3 TOP2A TPX2 TTK TUBA1B TUBB4B TYMS UBE2C UBE2S UBE2T

Column: 13287_2025_4843_MOESM8_ESM.xlsx-Corneal_lineages-gene_short_name_19
Genes (43): ADGRG6 ALPK2 APLNR BMP5 CDH19 COL6A3 CPED1 DCN DDR2 DLC1 ECEL1 EDNRA GATA6 GYPB HAND2 HAPLN1 HMCN1 IGFBP5 ITGA8 KANK4 MEF2C MOXD1 MSX2 NPR3 NRP2 PAX3 PHACTR3 PITX1 PLAT PLP1 PMP22 POSTN PRRX1 PRSS56 PTN RHOB RHOJ S100B SCRG1 SNAI2 SOX10 TFAP2B TWIST1

Column: 13287_2025_4843_MOESM8_ESM.xlsx-Corneal_lineages-gene_short_name_20
Genes (9): APOA1 APOA2 EPSTI1 FOXA2 H4C3 HABP2 HOXC6 SERPINE2 SOX17

Column: 13287_2025_4843_MOESM8_ESM.xlsx-RGC_lineages-gene_short_name
Genes (70): ANKRD11 ANP32B APLP2 ATP5F1E ATP5MG ATP5MJ B2M CALM2 CALU CANX CBX3 CCNI COX6C CST3 DBN1 DNAJA1 DYNC1H1 EID1 EIF4A2 EIF4G2 ELOB FAT1 GPX8 H1-10 H3-3B HMGN3 HNRNPDL HSP90B1 ITGB1 ITM2B KTN1 MACF1 MACROH2A1 MDK MFAP2 MIF MT-ATP6 MT-CO1 MT-CO2 MT-CO3 MT-CYB MT-ND1 MT-ND2 MT-ND3 MT-ND4 MT-ND4L MT-ND5 MT-ND6 MTDH MZT2B OST4 PCBP2 PFDN5 PHPT1 PLD3 PLOD2 PNN PRRC2C PRXL2A PSAP PTMS SLC39A10 SRRM2 TMSB15A TPR UACA UBL5 UQCRB WDR83OS YWHAZ
